Paper: PMC4474412
Source: Rummagene, which extracts columns of genes from supplementary tables. Genes are given as human symbols even where the study used another organism, and not in the table's order.

Column: 1471-2164-16-S7-S13.pdf-2-TF
Genes (10): STAT3 KLF4 SOX2 SMAD1 E2F1 POU5F1 NANOG ZFX ESRRB CTCF
